Source: Rummagene, which extracts columns of genes from supplementary tables. Genes are given as human symbols even where the study used another organism, and not in the table's order.

Genes (236): H1-3 SERPINB3 MT-CYB MT-ATP8 ATP5MJ PPIAL4A EIF3C H4C1 S100A7 MT-CO1 CHD5 GCN1 PPP4R3B HNRNPH2 CCDC154 KRT6B EPX MDP1 AFM SBSN CARNMT1 HBA1 TWNK WAPL PACSIN1 RAB4B H3C15 MT-ND5 H1-4 GIPC3 CDK15 GCSH PHYHD1 KRT2 MTHFS HSPA6 MT-CO3 RIOX1 C1orf35 TTR ITGA2B H2AC6 APOA2 H3-3A TUBB8 BACC1 EPPK1 S100B ACOT1 ARG1 PGK2 EEF1A2 CSNK1E ACTA1 SULT1B1 PALM2AKAP2 MTPN MT-ND4 SLITRK3 LGALS7 PRTN3 PLBD1 NCOR2 SCLY TXNDC5 APOH KCNA2 CES1 PPP4R3A HPX UQCC4 BMI1 MYH11 KPRP POF1B NME2 NALCN MKRN3 DNAH17 PFKFB1 ACTBL2 NCCRP1 C11orf98 GALNT4 PTCD1 LDAH PPBP GIMAP5 KIF2B OR4A15 MYCBP TKFC CPS1 CHMP3 CA1 S100A12 FBLL1 MT-ATP6 LUZP2 PROK2 MT-CO2 HK3 PRKRIP1 MRPS24 EMSY CALML5 AHSP SERPINB2 SLC4A1 PDF SHROOM3 ACY1 DSG1 GNAT1 NEB COXFA4L3 GTF2H2 H1-5 MT-ND1 SNU13 BLOC1S5 H3C1 CTNND1 ARR3 KIAA1614 FAM184B ABCA12 ADAT3 ELANE SERPINB10 FABP5 SPTB AARSD1 MPO PRKACG H2BC26 SELENOH GP1BA RBMXL2 U2AF1 HKDC1 GP1BB NOMO3 RDH14 MOB4 LRRC7 DSP PRMT8 DDX39B POLR2M GP9 SERPINB5 ACTN3 RGPD8 CALML3 RNASE3 ALLC ODR4 C18orf32 P3H1 F13A1 MYH14 TTC4 FCN1 GNG10 SEPTIN5 HYPK RAB43 CTNNA2 BOLA2 DCD CDK3 HBM FGA PADI4 MYL9 ACTN2 DEFA3 FGG FNTB ORM1 ATP1A2 AZU1 APBA1 MYL1 GNB3 CD14 RTN1 PAM16 DYNC1I1 HBD PF4 ITGB3 ART4 ATP1A4 CTSG EIF4A1 ECPAS MICOS13 CLC AHSG SULT1A2 SEPTIN4 BHLHA15 SNX15 VPS50 ABCB11 TAF1L ACTC1 APOC3 NPEPL1 HP POTEJ PKP1 NUDT3 TUBAL3 H2BC14 DNAH8 FBP1 MYLK NEMP1 CAVIN2 MAOB AP1M2 OVCA2 CCDC158 KTI12 MMRN1 H1-1 FGB STMN2 DSC1 SMN1 GPAT4 ERO1A FSBP
Column: mmc6.xlsx-RelatedToVenn_5A-Unnamed_4
Caption: the 72-hr time point. Altogether 12,400 transcripts were detected from RNA-seq data (Figure 5A; **Table S5**)  Table S5. The Common and Unique Genes and Proteins between the Proteomics and the Transcriptomics Datasets at 24 and 72 hr, and the Overall and the Averaged Z Score Standardized Expression Values for the Common Genes in Proteomics and Transcriptomics, Supplemental Table Information Related to Figure 5

Genes (232): PDF MRPS24 ARR3 PROK2 ERO1A MTPN ALLC OR4A15 ADAT3 HPX SHROOM3 RAB4B CTNND1 ATP1A2 CARNMT1 MT-ATP6 GNAT1 CCDC154 MMRN1 H1-5 TAF1L GPAT4 MKRN3 PRKACG KPRP ACY1 PAM16 MYH11 S100A12 RDH14 CDK3 CES1 SNU13 SULT1B1 MT-CO3 MPO MICOS13 ATP5MJ H1-1 SBSN P3H1 ACTA1 FAM184B SPTB OVCA2 GP1BA PPP4R3B LUZP2 MAOB H4C1 CAVIN2 GIPC3 PALM2AKAP2 POF1B ARG1 NCOR2 C11orf98 ITGB3 GALNT4 EEF1A2 SMN1 EIF4A1 GCSH RNASE3 MT-CYB ART4 RGPD8 MT-CO2 SLC4A1 DCD CHD5 BOLA2 KRT6B TKFC DSC1 MYCBP BHLHA15 PACSIN1 APOH GCN1 H3C1 BACC1 SEPTIN5 ORM1 S100B PKP1 HNRNPH2 RIOX1 NOMO3 ODR4 ITGA2B BMI1 AHSG LRRC7 HKDC1 RBMXL2 NALCN CCDC158 NME2 PPP4R3A PLBD1 SERPINB5 GP9 CTSG PRTN3 FSBP AHSP GP1BB WAPL U2AF1 FGA HYPK TXNDC5 DNAH17 MT-CO1 ECPAS NUDT3 KRT2 MT-ND1 PFKFB1 H2AC6 DNAH8 H2BC26 BLOC1S5 HBA1 AFM H2BC14 H3-3A CA1 POTEJ LGALS7 NEMP1 SCLY EPPK1 MYH14 CTNNA2 MT-ND5 H3C15 C1orf35 HBM SLITRK3 MYL9 ELANE AP1M2 DSG1 FABP5 ACTC1 MOB4 PHYHD1 AARSD1 C18orf32 CLC EMSY HP SERPINB10 CALML3 PRKRIP1 SELENOH HBD ACTN2 MTHFS RAB43 PPIAL4A CPS1 KCNA2 TTR DEFA3 GNG10 NCCRP1 FGG PGK2 PADI4 ACTN3 TTC4 HSPA6 FGB ABCB11 LDAH PPBP VPS50 CD14 F13A1 GNB3 CALML5 FBLL1 SERPINB2 SERPINB3 EIF3C H1-3 DYNC1I1 H1-4 MT-ND4 DDX39B APBA1 EPX MDP1 NPEPL1 ABCA12 CDK15 S100A7 FCN1 POLR2M PRMT8 DSP MYLK STMN2 PTCD1 KIF2B APOC3 MYL1 CHMP3 SULT1A2 MT-ATP8 COXFA4L3 ATP1A4 AZU1 GIMAP5 RTN1 HK3 SEPTIN4 ACOT1 KIAA1614 FNTB TUBAL3 FBP1 KTI12 GTF2H2 PF4 SNX15 NEB TUBB8 CSNK1E
Column: mmc6.xlsx-RelatedToVenn_5A-Unnamed_5

Genes (186): FOXO1 ITM2C EHD4 STAT2 SATB1 ALCAM DIP2B ZFP36L2 ZNF320 OASL ETS1 COQ8A GEMIN7 TMSB10 ACSF3 ARL8B NCF2 MX1 CHURC1 SH2D2A SEMA7A COQ5 RALGAPA2 CPD SMTN RNF138 ATM NEDD1 RUNX1 TNFSF8 FURIN NOA1 GPD1L VCL SLAMF1 LRRC57 DDX28 PGM2L1 PLSCR1 PRKD2 ITGA5 ARL8A S100A10 FHOD1 NUB1 SYP ARFGAP3 REL UHRF1 USP18 TXNIP AHCYL2 HSPA1B ZNF267 ANLN CDKN1B THAP11 RIGI CLIC4 CIAO2A LMNA PALLD PTPRCAP ACSS1 PPP1R2 IFI44 CNTRL ISG15 ANXA1 CRIP2 IL2RG APOD GOLIM4 CASP1 DCAF8 RAD18 NDFIP1 EIF2AK2 TIMP1 PDCD1 SMAD3 CD3G CMPK2 HVCN1 FANCG LRG1 DDX60 IRF7 IL4I1 SPOCK2 DTX3L IFIT2 STXBP1 ATF3 TIAM1 PARP14 SAMD9L EML2 TIMM8B ZNF22 NSD2 VPS37B PTEN LGALS3 DBN1 IKZF1 IFIT3 IFIT5 DUSP11 ZC3HAV1L CDCA7 ZNF512 CHMP5 IVNS1ABP VIM ZBTB9 SPTBN2 MYO1G MYADM BCKDHA XRN1 OCIAD2 CAPN2 RGS14 PLEKHA1 LY9 UCHL1 OAS1 INO80C CCL20 SGPL1 SQOR PARP9 IFIH1 FSCN1 UEVLD IFIT1 TYMP BUD31 PHF6 TPM1 NEK7 EVL COX7A2L FNBP1L PFKFB3 ITM2A ENO2 DGKZ APOBEC3G SLC1A4 BASP1 ATP1B1 CTNNA1 ACSL4 IFI44L OAS3 TFAP4 ISG20 RASGRP4 HERC5 NT5C3A RBPJ NDFIP2 CNBP PPFIBP1 LIMD2 OAS2 ITM2B CD247 PARP10 CEP250 RDX PCLAF GNG8 CALCOCO2 DNAJB5 IL32 MARCHF7 MASTL CD274 TIFA S100A6 PTK2 PTGFRN CD9
Column: mmc6.xlsx-RelatedToVenn_5A-Unnamed_8

Genes (172): RUNX1 CD9 LGALS3 CALCOCO2 ACSF3 PARP10 OAS1 DDX28 STAT2 ZC3HAV1L RGS14 EIF2AK2 PLSCR1 CLIC4 IL32 CD247 MX1 ACSS1 ISG20 STXBP1 NUB1 CAPN2 DNAJB5 IFIT2 NOA1 RAD18 UHRF1 ARFGAP3 APOBEC3G CHMP5 ARL8B SATB1 OCIAD2 NEK7 IFIH1 AHCYL2 BUD31 CNBP THAP11 PTEN SLC1A4 CIAO2A COQ5 IL4I1 IKZF1 BCKDHA TIAM1 BASP1 GNG8 SGPL1 VPS37B ANXA1 IFI44L IRF7 ZNF512 XRN1 ISG15 FHOD1 RNF138 PALLD EVL CTNNA1 MYADM USP18 GPD1L MARCHF7 ZFP36L2 TFAP4 HERC5 CPD ATP1B1 TYMP TIMP1 CRIP2 PHF6 APOD ENO2 PPFIBP1 UCHL1 TMSB10 TIFA EML2 IFIT1 S100A10 VCL CHURC1 EHD4 PRKD2 LIMD2 CNTRL IL2RG ZNF22 S100A6 PDCD1 DTX3L ATM TXNIP DDX60 SH2D2A PFKFB3 MYO1G SMTN NT5C3A IFI44 IFIT3 PPP1R2 RBPJ NEDD1 OAS3 ITM2C HSPA1B DGKZ DBN1 ANLN GOLIM4 DUSP11 ZNF320 ITM2B TNFSF8 SMAD3 COX7A2L SYP CD3G IVNS1ABP CCL20 PARP9 DIP2B CMPK2 HVCN1 NDFIP2 LMNA VIM FNBP1L ARL8A FANCG DCAF8 CASP1 SEMA7A PCLAF ALCAM PGM2L1 ETS1 UEVLD IFIT5 REL CD274 MASTL CEP250 OASL NCF2 SQOR OAS2 ITGA5 PTGFRN PTPRCAP SLAMF1 RIGI ATF3 LRRC57 TIMM8B SPOCK2 FOXO1 COQ8A RASGRP4 FSCN1 NSD2 NDFIP1 PARP14 FURIN ITM2A ACSL4 RDX
Column: mmc6.xlsx-RelatedToVenn_5A-Unnamed_9

Genes (175): BASP1 TFAP4 CAPN2 SEMA7A GPD1L PTGFRN CALCOCO2 EHD4 CIAO2A PARP10 PGM2L1 MARCHF7 GNG8 MYADM SPOCK2 COQ8A ACSS1 REL CHMP5 OAS1 CEP250 SYP USP18 APOBEC3G PARP9 HVCN1 NT5C3A ZNF22 RUNX1 NSD2 IFIT1 VPS37B RGS14 TXNIP HERC5 LIMD2 CNTRL RNF138 BCKDHA CMPK2 VCL SATB1 DDX28 APOD ITM2C TIFA ARL8A IFI44 IVNS1ABP PHF6 FURIN IL2RG PRKD2 OAS2 ACTBL2 GOLIM4 ATF3 CD3G ISG20 STAT2 RDX TIAM1 FHOD1 ALCAM SQOR SMTN ANXA1 IKZF1 CTNNA1 ETS1 UEVLD S100A10 FSCN1 HSPA1B APOA2 SLC1A4 CD247 ANLN ACSF3 ARFGAP3 DTX3L OASL ATP1B1 PTEN EIF2AK2 THAP11 SH2D2A MX1 IRF7 DDX60 IFIT2 NEK7 UQCC4 CRIP2 TNFSF8 ENO2 FOXO1 ITGA5 TIMM8B PPP1R2 S100A6 SGPL1 ISG15 RAD18 DBN1 LGALS3 RBPJ FNBP1L DCAF8 TMSB10 ACSL4 NDFIP1 BUD31 PDCD1 MASTL DNAJB5 CHURC1 DIP2B PFKFB3 IFIT5 PLSCR1 OAS3 PTPRCAP IFIH1 XRN1 ATM CLIC4 PPFIBP1 IL4I1 EML2 IFIT3 CNBP EVL LRRC57 LMNA STXBP1 ITM2A TIMP1 VIM COQ5 ARL8B AHCYL2 IFI44L ZNF320 UHRF1 RASGRP4 NOA1 ZC3HAV1L NUB1 NDFIP2 CCL20 TYMP DUSP11 CASP1 ITM2B CD9 IL32 FANCG NEDD1 COX7A2L SLAMF1 PALLD OCIAD2 DGKZ SMAD3 MYO1G NCF2 UCHL1 CPD PARP14 ZFP36L2 PCLAF CD274 RIGI ZNF512
Column: mmc6.xlsx-RelatedToVenn_5A-Unnamed_10

Genes (15): CDCA7 TWNK LY9 PLEKHA1 TPM1 PTK2 SPTBN2 SAMD9L GEMIN7 ZNF267 INO80C LRG1 CDKN1B ZBTB9 RALGAPA2
Column: mmc6.xlsx-RelatedToVenn_5A-Unnamed_11

Genes (163): VPS37B UHRF1 SAMD9L USP18 IFIT2 ZC3HAV1L IFIT1 THAP11 LGALS3 EML2 RNF138 ATP1B1 IFI44 SLAMF1 SEMA7A TIFA SYP ZNF320 BUD31 DNAJB5 CPD PPP1R2 NEDD1 LRRC57 DDX60 ACSL4 ANLN IFIT3 PFKFB3 PGM2L1 ENO2 CRIP2 OAS3 CDCA7 TXNIP SH2D2A RASGRP4 APOBEC3G RGS14 CALCOCO2 OAS2 PALLD EIF2AK2 IFIH1 GPD1L IL32 DDX28 ZNF267 FNBP1L S100A10 ATF3 BASP1 VIM IKZF1 IL4I1 SLC1A4 NSD2 ITGA5 PLSCR1 CTNNA1 RDX ARL8A TMSB10 TYMP ZBTB9 CAPN2 UEVLD OASL NDFIP1 CHURC1 IL2RG ITM2C IRF7 CHMP5 VCL MASTL SMAD3 ALCAM MYADM IVNS1ABP S100A6 FSCN1 RIGI NCF2 NEK7 CCL20 SGPL1 LMNA PARP10 PTPRCAP FHOD1 HVCN1 COQ5 SPOCK2 DGKZ REL ISG15 PARP14 STAT2 DTX3L LY9 FURIN APOD ETS1 CMPK2 ARFGAP3 IFIT5 ISG20 TIAM1 LIMD2 ZNF22 XRN1 INO80C MYO1G ITM2A PTGFRN RUNX1 NUB1 HSPA1B DBN1 CLIC4 TIMM8B ANXA1 UCHL1 GNG8 PTK2 ARL8B ACSS1 TFAP4 FOXO1 NT5C3A RBPJ OCIAD2 SPTBN2 SMTN SQOR CD9 PDCD1 TNFSF8 IFI44L CD274 ZFP36L2 PPFIBP1 ATM PARP9 PRKD2 EVL AHCYL2 DCAF8 HERC5 CD3G ACSF3 PTEN ZNF512 SATB1 COQ8A GEMIN7 TIMP1 EHD4 MX1 CD247 OAS1 DIP2B
Column: mmc6.xlsx-RelatedToVenn_5A-Unnamed_12

Genes (154): ACSS1 ZFP36L2 CD3G EVL NT5C3A GPD1L PGM2L1 IFIT3 IFI44L DGKZ ZNF512 PTPRCAP CD274 PRKD2 TIAM1 NSD2 IFIT5 CTNNA1 OCIAD2 VIM OASL IFIT1 IFI44 FNBP1L HERC5 CHURC1 RBPJ PARP9 ENO2 PPFIBP1 RGS14 SMTN IFIH1 OAS1 NEDD1 SEMA7A APOBEC3G ARL8B DTX3L RNF138 TIMM8B SGPL1 ATP1B1 TIFA TYMP DIP2B NUB1 EML2 CAPN2 PTEN MASTL PDCD1 MYO1G LGALS3 SMAD3 NEK7 ETS1 DNAJB5 IKZF1 RASGRP4 CCL20 TXNIP TIMP1 ARL8A ATM ACSF3 COQ5 FURIN SLC1A4 VPS37B FSCN1 ZNF320 IVNS1ABP SPOCK2 APOD ZC3HAV1L TFAP4 REL DDX28 STAT2 ANLN EIF2AK2 FOXO1 LRRC57 CHMP5 SYP PTGFRN OAS2 ITM2C RIGI ITGA5 ARFGAP3 CD9 RDX IRF7 GNG8 XRN1 LMNA AHCYL2 TMSB10 S100A6 OAS3 PARP10 HSPA1B CRIP2 CD247 CMPK2 ACSL4 ATF3 LIMD2 USP18 UCHL1 IL32 DCAF8 NDFIP1 ISG20 FHOD1 ISG15 IL4I1 ITM2A HVCN1 S100A10 RUNX1 IL2RG ZNF22 MYADM UEVLD IFIT2 EHD4 SQOR SATB1 PLSCR1 DBN1 THAP11 UHRF1 CLIC4 BASP1 PPP1R2 DDX60 CALCOCO2 COQ8A SH2D2A MX1 TNFSF8 ALCAM NCF2 PFKFB3 SLAMF1 ANXA1 PALLD VCL PARP14 CPD BUD31
Column: mmc6.xlsx-RelatedToVenn_5A-Unnamed_13; mmc6.xlsx-RelatedToLogFC_5B-Unnamed_3

Genes (21): MARCHF7 CASP1 UQCC4 ACTBL2 APOA2 NOA1 DUSP11 CIAO2A CNBP RAD18 CEP250 FANCG ITM2B CNTRL BCKDHA PCLAF GOLIM4 PHF6 STXBP1 NDFIP2 COX7A2L
Column: mmc6.xlsx-RelatedToVenn_5A-Unnamed_14; mmc6.xlsx-RelatedToProtSpesDE_5F-Supplementary_information_related_to_Figure_5E

Genes (27): ACTBL2 UQCC4 DUSP11 LRG1 ITM2B BCKDHA TWNK FANCG STXBP1 TPM1 NOA1 GOLIM4 CNTRL CNBP NDFIP2 CEP250 COX7A2L MARCHF7 CDKN1B PLEKHA1 RAD18 APOA2 CASP1 PCLAF CIAO2A RALGAPA2 PHF6
Column: mmc6.xlsx-RelatedToVenn_5A-Unnamed_15

Genes (18): FANCG BCKDHA RAD18 CNTRL NDFIP2 PCLAF CEP250 PHF6 CASP1 DUSP11 ITM2B CNBP GOLIM4 STXBP1 CIAO2A MARCHF7 COX7A2L NOA1
Column: mmc6.xlsx-RelatedToLogFC_5B-Unnamed_6

Genes (107): IFIT5 PGM2L1 REL TIFA PDCD1 IRF7 RIGI TYMP PARP10 ITGA5 PFKFB3 SH2D2A FNBP1L USP18 RASGRP4 SAMD9L DTX3L IFIT3 RDX APOBEC3G S100A6 OASL AHCYL2 OAS3 UCHL1 FURIN CCL20 ATF3 ISG15 IFIT1 XRN1 DDX60 LRRC57 VIM EML2 ACSL4 NUB1 IFI44 OAS1 SLAMF1 ATP1B1 PPP1R2 ALCAM CRIP2 SQOR IFI44L DNAJB5 S100A10 NEDD1 VCL DCAF8 SYP ARL8B UEVLD IFIH1 MYO1G NEK7 PLSCR1 PTK2 HERC5 CMPK2 FOXO1 RBPJ ZFP36L2 PPFIBP1 IFIT2 TIMP1 MX1 SMTN CD274 LMNA ANLN DIP2B TXNIP PALLD EIF2AK2 EHD4 ARFGAP3 CLIC4 CD9 SEMA7A IVNS1ABP ENO2 ARL8A INO80C PTGFRN PARP9 NCF2 STAT2 SGPL1 NT5C3A LGALS3 ISG20 RUNX1 APOD HSPA1B CHMP5 MASTL MYADM BASP1 SLC1A4 FHOD1 CTNNA1 CAPN2 OAS2 PARP14 IL4I1
Column: mmc6.xlsx-RelatedToUpregulated_5C-Supplementary_information_related_to_Figure_5C

Genes (45): CDCA7 PTPRCAP SATB1 ITM2C ITM2A LIMD2 RGS14 ANXA1 COQ5 GEMIN7 THAP11 ATM FSCN1 ETS1 SPOCK2 NSD2 DBN1 SMAD3 TFAP4 ACSS1 HVCN1 CD3G ZNF512 DDX28 CD247 NDFIP1 RNF138 TIMM8B TMSB10 CHURC1 LY9 GNG8 IL2RG VPS37B ACSF3 COQ8A UHRF1 ZNF320 ZNF22 EVL IKZF1 DGKZ TIAM1 IL32 ZC3HAV1L
Column: mmc6.xlsx-RelatedToDownRegulated_5D-Supplementary_information_related_to_Figure_5D

Genes (11): GPD1L PTEN PRKD2 ZNF267 CPD SPTBN2 TNFSF8 CALCOCO2 BUD31 OCIAD2 ZBTB9
Column: mmc6.xlsx-RelatedToDivergent_5E-Supplementary_information_related_to_Figure_5E

Genes (643): IKZF3 ATP5PB RBM17 EMC1 EMC3 MAP3K5 NCEH1 RPN1 EXOG SCPEP1 GANAB ATP5F1D CD5 H4C14 METAP2 CYB5B PAIP2 LAMP1 ACAA2 KCMF1 PTPN23 MTSS1 PGRMC2 COX6C TMPO PARP1 CD82 FTO RBM3 HSPA5 GUSB SPTLC1 PDIA4 CHM GMDS PANX1 LGALS3BP NSF NDUFB8 RNH1 PRPF6 POLD2 UBE2NL ADA HLA-A UCK2 GRPEL1 APEX1 GGACT FUS RFTN1 FABP5 PRAF2 EEA1 CASTOR1 GLOD4 TMEM165 TNFRSF9 PARK7 CD101 GALK2 ITGB1 NCAPH2 DNAJB11 PRKCSH CNOT11 LLPH DOCK10 EIF2B5 HSDL2 DNAJC3 COX4I1 RPAP3 DBI MTCH1 SRRM1 PIGK NUDCD3 NUTF2 POR GGPS1 FADD SAFB2 HLA-C SLC7A1 TIMM17A CLUH DDOST NDUFB7 CHMP4B APOB NIBAN1 ADPRH CRADD COMT RPL13 RPL10A SIN3A MLEC EIF4H MRRF PWP1 FDFT1 ADI1 LYPLA1 NCF1 ELF1 ACSF2 ICAM1 CNPY4 SCAMP2 TCF7 ATP6AP2 NUDCD2 TAPBPL PTMA ACAT2 ATP5PD NDUFB4 TGM2 SIL1 PRDX6 SYNJ2BP PGRMC1 ATP5MK MTPN PHB1 H2AC8 STX7 DYNLL2 RPL6 STK24 SNX2 SSB ARL6IP1 SON KHDRBS1 GRN DNAJC8 ATP5PF LSM2 DPY30 SUMF2 ITGA6 TM9SF2 MTMR12 VPS28 PLIN3 IL18R1 MCU OSTF1 PDXDC1 ZC3H14 EMC2 CDK5 STAT5A AKAP8L DHRS4 POLD1 MDP1 PSMB9 PGLS HNRNPH2 TIMM9 MPST DAZAP1 IGFBP4 EMB ZC3HC1 P4HB DHX30 COX6A1 FMNL1 UROD NUP62 HSPE1 SLC25A12 VDAC2 MRI1 TRPV2 CDC50A CTPS2 REEP5 S100A13 B4GALNT1 STAT5B HP1BP3 LRRFIP1 CNDP2 CALR MAP1LC3B GALE NDUFB9 UQCRFS1 CSTB AKT2 SLC7A5 ERO1A PMVK RPL36 TMA7 GNA13 PDK3 SMARCAD1 SEC11A HDAC6 PML TM9SF3 CNN2 CD2BP2 POGLUT1 SLC38A1 ABR GRAP2 RMDN3 TOMM7 REXO2 NDRG1 TMX3 RPN2 GHITM SRSF7 GMFG RTN4 ANP32A TOE1 SFXN1 EMC8 GSN S100A4 ACIN1 ALYREF VPS29 RPL3 IGF1R SNX12 STAP1 PSMB5 IPO8 JPT1 TIMM22 TMEM33 ATE1 H1-1 SCIN UQCRC1 ROMO1 ATOX1 NIPSNAP3A ABCB7 MICOS10 PFKL RBM10 CANX SLC25A32 POLE UBA1 IL17F ARL6IP5 RPL14 PDIA6 TXNDC5 TIMM23 GSTK1 TAP1 PCYT2 PAFAH1B3 NT5C2 RPRD2 RPL29 GALNT7 ZBP1 LYPLA2 MAN2A1 NOMO1 KIF15 SLC33A1 NUP50 LARP7 SUN2 PIK3CD ERP29 PPIA TFRC SERPINB1 UBR5 GNG2 HYOU1 PHB2 SARNP RANBP9 APMAP CRKL ANXA6 GRHPR TMED10 SASH3 RPL35 DLD CALU SSR4 PFKP LSM14A ACP3 ASL TMEM43 LRRC8C SSBP1 PHPT1 INPP5D SNX9 SCLY CTSB GLMP VPS18 NELFE PRKCA SMAP2 NFU1 MPDU1 CRELD2 ACTR10 NUCB1 UCHL3 NIBAN2 HSD17B12 CBX1 EPHX1 TNFRSF18 PEX11B ZMPSTE24 PPIB DDI2 CDK13 EWSR1 BSG SH2D1A MTX1 RGS10 PIK3R1 RBM14 PGM3 CEBPZ RSL1D1 TPI1 UBAC2 PTGR3 PDIA3 RRP1B CCR7 TMED5 QRICH1 SMAD2 ARHGAP25 SOAT1 HDGF UGGT1 PRIM2 HTRA2 ANXA5 RPL36AL TIMM10 TARDBP ILK MTHFD2 IAH1 LYZ ISG20L2 ERP44 TMCO1 STMN1 SPCS2 RPL35A ATP5F1A COTL1 GTF2F2 GNE RCN1 LMAN2 SRSF4 WBP11 TBC1D10B CLIC1 GDI2 TGFB1 ALDOC LUC7L3 GSTO1 ACADM NOP16 RTN3 MYO18A CLNS1A CLPTM1 NEDD8 SRSF1 ATP6V0D2 AIP TXNDC17 CD69 FUNDC2 MRPS11 HUWE1 UBE2I SRGAP2 ATP1B3 LMNB1 ZAP70 APOOL UBLCP1 DNAJA3 MYDGF MCCC2 PFKM TFAM SAFB TIAL1 NME3 TLE3 PLCG1 DIDO1 RPL26 KHSRP PPIL1 MAP4 BCL10 CIAPIN1 ATP5MF GAA PSMF1 UBASH3B TRAF6 LNPEP TAP2 RPL19 RANBP3 NIPBL XPNPEP1 STAT4 GMFB CKB GLIPR2 PGP RPS6 SEC61A1 CD200 ESYT2 EIF4EBP1 RPL18A SLC25A3 PICALM NFATC2 SF3B4 SIRT2 MCM5 GLRX M6PR PCCB MACROD1 WDR33 GATM PEBP1 TRIR NUP210 DAP HNRNPA0 SARS2 EPB41L2 ZYX ENO3 NDUFA8 TMED9 STK10 MDH2 UBE4B STT3A MPI DERL2 TRRAP STOM TOP2A CNPY2 VPS33B CD47 RCSD1 PGM2 HDAC7 RPL4 TOMM40 CC2D1A CFAP20 MAD1L1 SAMM50 MALT1 TM9SF4 RPS6KA4 MRPL39 SCYL1 CYC1 PTBP3 CTSA PRPF38B TOMM22 SLC25A17 TECPR1 INTS3 MICAL1 ARHGAP30 SKAP1 ISOC2 ECI1 GAK HCLS1 TSPAN14 NAPG RHOT1 MRPS2 RPL27 VAV1 ANP32E ATP2A3 BAZ1B TIMM17B MYEF2 SRSF5 PGAM1 RPL27A ADH1C LSM7 SRGN SLC3A2 B3GNT2 ATP5F1E TNFRSF4 GLO1 NUP160 CYTH4 UQCRC2 LXN RAD21 SLC25A11 HSPBP1 TRA2B UQCR10 ERMP1 ATP5PO GALK1 HNRNPLL TSLIG3A RPL8 PTK2B TEX10 ATP5F1C TAPBP CARD11 SLC2A1 MYO1C CAPG IRGM ATP1A1 GFER SNX6 ATP2B1 SMPD4 CWC15 EML3 OSTC NDUFA13 NDUFB6 RPL18 CPOX ATP5F1B SLC1A5 TTC9C MPO SEC63 SELL SSRP1 SLK NNT SSR1 TMED2 LYAR SRRM2 HSP90B1 HLA-G VWA5A GPD2 ITGB7 UBR7 SPCS1 FKBP1A DNAAF5 HDDC2 RILPL2 TPP1 COG1 RGN NDUFC2 CDS2 FAU EXOC5 CGGBP1 ALKBH5 TOP2B STAT6 CYRIB RPS19 NISCH MTA3 ADPGK EDC4 MIF BCAP31 CLPTM1L SCAMP3 RPL37A RBMXL1 DNAJC10 ABI3 SDF2L1 DGLUCY NDUFB10 NCLN LMAN1 OTUB1 PYCARD MANF HSD17B11 CEPT1 POLR1B RPL34 HIRIP3 PXK RBX1 B2M CTSE UNC119B HNRNPM ERAP1 GLUD1 ANP32B ATP5MG
Column: mmc7.xlsx-RelatedToVenn_6B-Supplementary_Information_related_to_Figure_6B
Caption: for almost 85% of the mouse proteins were also detected in human (Figure 6A, **Table S6**)  Table S6: Supplemental Table Information Related to Figure 6

Genes (51): FSCN1 LY9 LMNA OAS3 ITM2A IL2RG PRDX4 GDI1 COX7A2L PPME1 CTSS IL16 CEP250 RIGI SLC4A7 SATB1 CD44 COX5B LPXN AGK ALCAM LEF1 BASP1 ACYP1 POLR2J REL LGALS1 UQCRH TMLHE CPD VIM ACSL4 BACH2 FOXO1 ANXA1 RBPJ LGALS9 ITM2C CDKN1B CAPN2 UQCRB PYHIN1 ITM2B SH2D2A DLGAP4 PDCD4 SQSTM1 LDLRAP1 KDM3B LGALS3 COX5A
Column: mmc7.xlsx-RelatedToVenn_6B-Unnamed_1
Caption: for almost 85% of the mouse proteins were also detected in human (Figure 6A, **Table S6**)  Table S6: Supplemental Table Information Related to Figure 6

Genes (33): CEP250 UQCRH IL2RG FSCN1 VIM ITM2A ITM2C LY9 LGALS3 PPME1 SQSTM1 ANXA1 PDCD4 BACH2 LGALS9 ACYP1 PYHIN1 FOXO1 COX5B ACSL4 CTSS COX7A2L GDI1 SH2D2A LGALS1 DLGAP4 SLC4A7 COX5A ITM2B UQCRB CAPN2 RBPJ AGK
Column: mmc7.xlsx-RelatedToVenn_6B-Unnamed_2; mmc7.xlsx-RelatedToHeat_6C-Supplementary_Information_related_to_Figure_6C
Caption: for almost 85% of the mouse proteins were also detected in human (Figure 6A, **Table S6**)  Table S6: Supplemental Table Information Related to Figure 6

Genes (18): CD44 KDM3B REL POLR2J CPD IL16 BASP1 LPXN RIGI LMNA TMLHE ALCAM OAS3 PRDX4 CDKN1B LDLRAP1 LEF1 SATB1
Column: mmc7.xlsx-RelatedToVenn_6B-Unnamed_3; mmc7.xlsx-RelatedToHeat_6D-Supplementary_Information_related_to_Figure_6D
Caption: for almost 85% of the mouse proteins were also detected in human (Figure 6A, **Table S6**)  Table S6: Supplemental Table Information Related to Figure 6

Genes (343): KIF5C PGM2L1 PPFIBP1 RAD18 SLC30A5 PMS2 ATM IBA57 ACAD8 HSPA1B CXorf38 ITGA5 POLR2I DDX60 THAP11 PYGO2 CTH SETDB1 CMPK2 EML2 DGKZ COQ8A FXR2 FXN RASGRP4 TRIM24 GIT2 MYO1G TNFSF10 PFKFB3 UBE3C UCHL1 TIMCC ARL8B IRF8 KCNQ1 EHMT1 HMGN4 ZNF267 LRRC57 TMSB10 DGLUCY XTBD1 IFI44 NOA1 DENND4A NDUFAF1 LIF COX6B1 ZNF22 BAZ2B TLN2 NT5C3A KLF16 AHCYL2 CASP3 PHF6 DIP2B ARFGAP3 DHX57 ZC3HAV1L SLC1A4 MCCC1 TWNK DTX3L SYF2 DDX28 SLITRK3 EIF2AK2 INO80C NDUFS6 PALLD RALGAPA2 BST2 PARVG PTGFRN ICAM2 MITD1 CCL20 NUF2 ISG15 PARP14 KDELR2 MRPS25 IFIT5 PDF ARL8A BUD31 APOA2 TPM1 CD3G AMPD3 FLNA ZNHIT3 ZFP36L2 INPP4A ZBTB9 MRPL50 GSDME CTNNA1 CYTIP EVL BDH1 USP22 NEK7 SLC19A1 KIF23 MARCHF7 FHOD1 GPR180 TTC39B NSD2 CNBP SYP SERPINB3 DOK1 NCOA4 ATP2B4 ACTBL2 TIMP1 DHRS3 FANCG PLEKHA1 LYRM7 MYADM PDLIM7 CPM GOLIM4 PTER OASL VPS39 IFIT1 IFIT3 CDK6 RELB TIAM1 EHD4 SFT2D2 FAM111B COQ3 CASP1 MPP7 USP18 IKZF1 CNTRL ZNF24 MYOF GPA33 CD28 ALKBH1 OCIAD2 MVP NDFIP2 ZFX BTLA NCF2 COQ9 SAMD9L FNBP1L ENO2 TIFA MRPS31 IFIH1 VPS37B SELPLG CTNNA2 ZCCHC3 SPTBN2 SGPL1 WDFY1 MASTL RPUSD3 CLIC4 TMBIM6 ACTN4 SMAD3 PDCD1 CD247 OSGEPL1 CHURC1 FOSL2 ECI2 DBN1 CD6 CIAO2A TRIM5 LPCAT2 BRD1 S100A6 OAS1 MRPS18B VCL S100A10 RGS14 BUB1B MRPL53 RNF149 ZC3H7B TNFSF8 TIMM8B ZBTB11 IL32 UEVLD NDFIP1 STAT2 LIMD2 PPP1R2 DUSP11 PARP10 UHRF1 CTTN JAML FOXP1 BCL2 HDGFL3 AGMAT TUBB2A SMTN GPD1L UBE2E1 KIAA1671 MRPL23 MRPS26 DNAJB5 GNG8 PARP9 INPP4B PTEN VDR RUNX1 PTPRCAP SQOR MCAM DCD ATP5PF DLG1 ZNF320 IL4I1 SEMA7A REPIN1 ZNF593 GZMB SPR ACSS1 EPM2AIP1 NUSAP1 OAS2 TYMP FURIN STRIP2 NUB1 ANLN GRK6 CRIP2 IGF2BP3 SLAMF1 HERC5 PRKD2 COQ5 GEMIN7 CBS SLC27A2 ARL3 ATP5F1D IRAG2 MRPL13 ZFAND1 RDH10 APOBEC3G SPOCK2 ACSF3 ATP1B1 MCL1 CD27 TSC22D3 HVCN1 TXNIP ATAD2 COA7 SAMSN1 XRN1 SERPING1 ETS1 PRKCH CPT1A IVNS1ABP NCOR2 LARP1B CEP135 MRPL11 STK3 IL2 LTA TRIM23 TMEM131L TNF LRG1 CHMP5 EHMT2 ST6GAL1 IVD TFAP4 CXXC1 IFIT2 IRF7 VMA21 CDKN2D HPDL PTK2 PCLAF GNAI1 SHKBP1 ISG20 CD274 EZH2 CGAS RDX CDCA7 ANKRD13A IFI44L ATF3 LRPAP1 DCAF8 PLSCR1 APOD RNF138 RAB27A BCKDHA ZNF512 VAT1 THEMIS CD9 BID CALCOCO2 MRPL57 ERAL1 MX1 UQCC4 ALDH6A1 LGALS8 GLB1 NEDD1 STXBP1
Column: mmc7.xlsx-RelatedToVenn_6B-Unnamed_4
Caption: for almost 85% of the mouse proteins were also detected in human (Figure 6A, **Table S6**)  Table S6: Supplemental Table Information Related to Figure 6

Genes (8): FSCN1 CAPN2 REL IL2RG COX7A2L RBPJ SATB1 RIGI
Column: mmc7.xlsx-RelatedToScatter_6E-Unnamed_3
Caption: for almost 85% of the mouse proteins were also detected in human (Figure 6A, **Table S6**)  Table S6: Supplemental Table Information Related to Figure 6

Genes (73): ACSL4 ITM2A CD3G ATP1B1 CASP1 CEP250 ACSS1 ETS1 ALCAM CPD SH2D2A RUNX1 S100A6 RDX CD247 CHMP5 NUB1 S100A10 IVNS1ABP FHOD1 VCL XRN1 EVL ANXA1 SGPL1 UHRF1 GPD1L ARL8B DGKZ PARP14 IKZF1 AHCYL2 OAS3 ACTBL2 OAS1 LIMD2 SLAMF1 CNBP ATM PTPRCAP PARP9 LGALS3 HVCN1 PGM2L1 CMPK2 MYO1G DCAF8 ISG15 RGS14 BUD31 FOXO1 TIMM8B IFIH1 ITM2C STAT2 PRKD2 NEDD1 PHF6 PDCD1 ITM2B DTX3L NEK7 CD274 ISG20 VPS37B BASP1 EHD4 DIP2B EML2 EIF2AK2 VIM CLIC4 LMNA
Column: mmc7.xlsx-RelatedToScatter_6E-Unnamed_6
Caption: for almost 85% of the mouse proteins were also detected in human (Figure 6A, **Table S6**)  Table S6: Supplemental Table Information Related to Figure 6

Genes (48): CD3G IRF7 FNBP1L IFIT2 ETS1 LGALS3 ATM IFIT1 CRIP2 NDFIP1 LMNA VPS37B CD247 HERC5 ATF3 SYP ISG20 GOLIM4 ATP1B1 ITM2A ZNF22 BASP1 LIMD2 UQCC4 DDX60 ZNF512 OASL GNG8 ALCAM FURIN TFAP4 CEP250 ACSS1 IL32 IFIH1 ITM2B TMSB10 NT5C3A IL4I1 MX1 ITM2C IFIT3 ACTBL2 RAD18 CNBP SPOCK2 APOD IKZF1
Column: mmc7.xlsx-RelatedToLogFC_6F-Supplementary_Information_related_to_Figure_6F
Caption: for almost 85% of the mouse proteins were also detected in human (Figure 6A, **Table S6**)  Table S6: Supplemental Table Information Related to Figure 6

Genes (48): CDK5 TOP2A MAN2A1 ERAP1 TFRC DAP CTSB NDUFB4 SMAP2 ARHGAP25 CSTB EMC2 LGALS9 GNG2 REXO2 PANX1 SUMF2 HNRNPH2 SLC7A1 CD69 HLA-G UQCRH CTSA CPOX ENO3 CCR7 ALDOC SERPINB1 TMCO1 PDCD4 CAPG MICAL1 MALT1 EPB41L2 RGS10 TMEM165 PSMB5 SPCS1 RFTN1 LMAN1 GLRX TNFRSF18 LPXN TAPBP ARL6IP1 M6PR CD82 ADI1
Column: mmc7.xlsx-RelatedToLogFC_6F-Unnamed_3
Caption: for almost 85% of the mouse proteins were also detected in human (Figure 6A, **Table S6**)  Table S6: Supplemental Table Information Related to Figure 6

Genes (283): DBN1 ICOS ACSF3 PPFIBP1 RIGI ACSL3 SYP SLC27A2 IL2RG BUD31 BHLHA15 DHCR7 TAGAP CLPTM1 ZNF512 ARL2BP GPR183 PCLAF SLAMF1 PRKD2 OAS3 RDX CIAO2A RILPL2 APOA2 FOXO1 IKZF1 BTLA SLC7A5 NDFIP2 ELF1 CHMP5 ARL8A CD74 CLEC2D TFAP4 DUSP11 IRF7 TYMP TXNIP GLS ATM SIRT1 TIFA KDSR HVCN1 STING1 ZFP36L2 COQ8A EHD4 DTX3L NEK7 THAP11 TMEM97 TMEM131L INPP4B ZBED2 CPD ZC3HAV1L SMTN DIP2B LTA FADS2 ARL8B TGFB1 SATB1 IDI1 S100A6 IFIT1 FAS VPS37B BCL2L1 MAPRE2 CHURC1 UHRF1 NUB1 OCIAD2 BASP1 STAP1 NT5C3A CTLA4 OASL DSG1 HUWE1 ACSS1 ACTBL2 NDFIP1 CEP250 JAK1 KDM6B LGALS3 EML2 LDLR FGD3 ERF ISG15 ACSL1 DDX28 CCR4 SMAD3 HSD17B7 SEMA7A ITGA5 FURIN FHOD1 IL4I1 HERC5 LBH TGFBR2 FANCG CTNNA1 KRT2 CDK6 TIMM8B TNFSF8 FASN TIPE2 RBPJ STXBP1 IFIT5 GZMB ATF3 GNG8 GPR171 DUSP4 PARP9 ATP1B1 IFI44L CYTH1 ACAT2 OAS2 PDCD1 SLC5A6 VCL MSL3 CD200 MARCKS HMGCS1 SPOCK2 NEDD1 AHR PARP14 IL16 ALCAM PGM2L1 CD3G GAMT FDFT1 IFIT2 CTSS FYN GOLIM4 HERPUD1 CD109 PHF6 RASGRP4 APOBEC3G TIAM1 EVL ID1 DCAF8 SGPL1 MRM3 CAPN2 COQ5 PARP10 MYO1G CPM LIF NSD2 LAIR1 SH2D2A IFIH1 FOSL2 GPD1L CYTIP UCHL1 SQLE MYADM UEVLD CNTRL VIM ZNF22 FNBP1L IGF2BP3 CLIC4 RUNX1 CYP51A1 LIMD2 UBE2L6 S100A10 CCL20 NOA1 CRIP2 CALML5 TMEM120A FSCN1 ABRACL CD9 RNF138 EIF2AK2 CMPK2 XRN1 IFIT3 ENO2 MARCHF7 CASP10 TIMP1 TNIP1 DGKZ CASP3 PTPRCAP LMNA TRAT1 IVNS1ABP CNBP ANXA1 COX7A2L BCKDHA VDR TTR IRF8 DDX60 DHCR24 NCF2 SH3BGRL ISG20 PFKFB3 ACSL4 PALLD REL APBB1IP JUNB DNAJB5 NAMPT SQOR PTGFRN UBE2F SLC1A4 AHCYL2 STAT4 ITM2A TNF APOD RGS14 MASTL ICAM1 SH3BGRL3 SCD TMSB10 GALNT2 IL32 CD247 PTEN CALCOCO2 ITM2C MYOF ANLN SIRPG CASP1 IL2 RDH10 OAS1 LRRC57 IFI44 PDCD4 ARFGAP3 PLSCR1 ETS1 NSDHL NFKBIB PREX1 MX1 CENPE CD274 PDRG1 STAT2 ITM2B INPP4A CCDC50 RAD18 TBC1D4 MSMO1
Column: mmc4.xlsx-IPA_all_results-Unnamed_1
Caption: points. The GO analysis revealed significant (FDR ≤0.05) enrichment of approximately 300 biological processes (**Table S3**)  Table S3. The GO Biological Process Enrichment Information Relating to Figure 2, and the IPA Type and Location Information Relating to Figure S3

Genes (281): TGFBR2 GPR171 HSD17B7 DCAF8 FANCG LGALS3 CD247 FYN BUD31 FOSL2 SLC1A4 STAP1 CNBP TGFB1 PGM2L1 NUB1 COQ8A ITM2C INPP4B CCDC50 IKZF1 GAMT TYMP MSL3 TRAT1 ZC3HAV1L CD274 VIM IDI1 JUNB SIRPG RAD18 TIPE2 ACSL1 NSD2 LIF AHR FURIN FADS2 RASGRP4 LRRC57 CCR4 IL32 ABRACL ITM2B CPD GPD1L IL16 CYP51A1 OAS1 OASL CEP250 KDSR CDK6 GALNT2 ATM CCL20 SH3BGRL3 DBN1 PFKFB3 SQOR ERF FDFT1 STXBP1 CMPK2 INPP4A NSDHL GPR183 ZBED2 SIRT1 BTLA DDX28 DIP2B MASTL EVL ELF1 SMAD3 CNTRL GLS CASP10 TMEM120A RILPL2 SEMA7A DTX3L EIF2AK2 ARFGAP3 IVNS1ABP ICAM1 NEDD1 MSMO1 CD3G SQLE PALLD TXNIP PRKD2 LTA XRN1 PPFIBP1 FAS SATB1 PDCD1 HERC5 ENO2 PREX1 MARCHF7 NAMPT ITM2A IFIT1 CHURC1 IFI44 HMGCS1 TTR JAK1 IL2RG MYOF PARP10 TBC1D4 ZFP36L2 IRF7 SPOCK2 FHOD1 KRT2 SMTN SYP CLEC2D RUNX1 ARL8A LBH VDR ZNF22 TMEM131L UBE2F IRF8 RDX ARL8B CASP3 SLC7A5 DUSP4 ANXA1 ACSS1 PLSCR1 AHCYL2 PARP9 TIMP1 HERPUD1 NDFIP2 BASP1 DNAJB5 ISG15 ALCAM CRIP2 TNFSF8 APOD IFIT3 GNG8 CALML5 GZMB ANLN MX1 IL4I1 TIFA CIAO2A PDRG1 LAIR1 IFIT5 STING1 MYO1G CASP1 FASN UHRF1 EML2 TAGAP BCL2L1 IFI44L PCLAF ZNF512 APOA2 RNF138 APOBEC3G PTEN OAS2 SCD DSG1 ETS1 ACTBL2 DHCR24 FNBP1L LIMD2 KDM6B BCKDHA CPM CHMP5 APBB1IP NDFIP1 NT5C3A RBPJ ACSF3 HVCN1 OCIAD2 REL TNF CD74 S100A6 CD200 SGPL1 ATF3 CALCOCO2 SH2D2A CAPN2 BHLHA15 HUWE1 TMEM97 CTLA4 IGF2BP3 NCF2 UCHL1 SLC5A6 VCL DHCR7 TFAP4 NOA1 RGS14 LMNA FOXO1 IFIH1 ARL2BP MARCKS RIGI UBE2L6 ACAT2 DGKZ THAP11 CD9 CLIC4 STAT2 PTGFRN ISG20 IL2 CYTH1 IFIT2 EHD4 CD109 RDH10 PDCD4 DUSP11 MRM3 TIMM8B MAPRE2 DDX60 CTSS GOLIM4 ACSL3 SLAMF1 ATP1B1 STAT4 CTNNA1 TNIP1 ITGA5 VPS37B ICOS ACSL4 UEVLD CLPTM1 PARP14 OAS3 FGD3 MYADM FSCN1 S100A10 NFKBIB CYTIP CENPE NEK7 COX7A2L TIAM1 PHF6 LDLR COQ5 SLC27A2 SH3BGRL PTPRCAP
Column: mmc4.xlsx-IPA_all_results-Unnamed_2

Paper: PMC6330361 (part 1 of 4)
